Paper: PMC6170152
Source: Rummagene, which extracts columns of genes from supplementary tables. Genes are given as human symbols even where the study used another organism, and not in the table's order.

Column: elife-36330-fig2-data3.xlsx-TFAP2_Sites_Per_LD_Gene-TABLE_S4; elife-36330-fig2-data3.xlsx-Site_Data-seq_id
Caption: examined the upstream promoter sequences for the 145 proteins annotated as ‘Lipid Droplet’ (GO:0005811; **Figure 2—source data 3**)  TFAP2 family member consensus binding sites in lipid droplet genes
Genes (143): APOA5 CRP DGAT2 MTTP CD36 CLU LMLN HPR AGT SPART PNPLA5 RAB18 ABHD4 CETP RAP1B SCCPDH RAB5C VCP LPL ACSL4 SELENOS DGAT1 SAA2 SOAT2 SOAT1 ANKRA2 APOC4 TBC1D20 RAB3GAP1 PLIN1 ABCA1 CYB5R3 LPCAT2 DFFA CIDEC NSDHL ALOX15 PCSK9 ACSL3 CAV1 GIMAP2 ARF1 FABP4 GPIHBP1 APOH TRAF6 TMT1A STARD13 PNPLA1 ATG2B APOL2 SAA1 PPID APOF GIMAP7 APOA1 PTGFRN HILPDA PON1 APOO FITM2 THBS1 ABCG1 PNPLA2 G0S2 STAB2 APOE PLIN4 REPIN1 HSD17B13 FITM1 PNPLA4 ALDH3B2 BSCL2 APOA2 MPO FAAH2 CDH13 LPCAT1 PLIN3 PLTP APOM LSS RSAD2 IRAK1 LCAT GAPDH RAB7A HSD17B11 APOL5 APOL1 PNPLA3 STAB1 APOC3 MAPT APOB SIGMAR1 EHD1 CIDEB TRAP1 PLIN2 NR1H2 LIPE PPIA ABCA5 LSR PLA2G2A AIFM2 LPA SORL1 VLDLR ABCA7 APOBR LDLR LIPC PITPNM1 COLEC12 ANXA2 PLAGL2 PCYOX1 PLA2G7 SAA4 LDAH MSR1 FAF2 DDHD2 ATG2A LIPG LRP8 SCARF1 HDLBP SCARB1 PLIN5 GBF1 CKAP4 BCAP31 APOC1 AGTR1 SPAST APOA4 ABHD5 CIDEA PRPF19

Column: elife-36330-fig2-data3.xlsx-GO_0005811-Gene_Name
Caption: examined the upstream promoter sequences for the 145 proteins annotated as ‘Lipid Droplet’ (GO:0005811; **Figure 2—source data 3**)  TFAP2 family member consensus binding sites in lipid droplet genes
Genes (144): RAP1B SAA2 PLA2G7 PLAGL2 ABCA1 RAB7A SIGMAR1 LPCAT1 TRAP1 STAB1 GBF1 DDHD2 APOL2 APOA1 HDLBP APOC3 MAPT REPIN1 PLIN4 HSD17B11 ALDH3B2 CDH13 APOO PRPF19 PPIA LIPC APOBR APOC1 SOAT2 COLEC12 PTGFRN HPR RAB18 ABCG1 CLU HSD17B13 APOL1 PON1 AGT TRAF6 PLIN1 LCAT APOC2 APOA5 GIMAP2 PLIN5 LDLR BSCL2 APOE APOL5 ANKRA2 ALOX15 FAAH2 CKAP4 VCP PLA2G2A LIPE PITPNM1 PNPLA2 SCARF1 ARF1 ATG2A SELENOS SPART PCYOX1 APOC4 ABCA7 MPO PCSK9 MSR1 LSS ANXA2 SAA1 APOA4 APOB CRP RAB3GAP1 DGAT1 PLIN3 FITM2 LSR PNPLA5 THBS1 TMT1A LIPG CIDEA ACSL3 CETP CAV1 AIFM2 NR1H2 PNPLA4 PNPLA3 SCARB1 PLTP LPCAT2 LMLN GIMAP7 STARD13 NSDHL FITM1 SAA4 ABCA5 APOA2 ATG2B APOH HILPDA APOM VLDLR EHD1 SCCPDH DFFA FAF2 SPAST FABP4 LRP8 PPID CIDEC STAB2 ABHD5 CYB5R3 TBC1D20 CD36 IRAK1 ACSL4 CIDEB BCAP31 ABHD4 LDAH MTTP G0S2 DGAT2 RAB5C SOAT1 RSAD2 GPIHBP1 AGTR1 APOF LPL PLIN2 SORL1 GAPDH LPA PNPLA1

Column: elife-36330-fig2-data2.xlsx-Rank_Sum-TABLE_S3; elife-36330-fig2-data2.xlsx-Wnt3a_TF_Enrichment-Transcription_Factors
Caption: in both lipid metabolism and adipogenesis were influenced by Wnt3a-treament and fatty acid perturbation (**Figure 2—source data 2**)  Comparative enrichment of transcriptional targets in cells treated with Wnt3a or fatty acid perturbation
Genes (184): MAZ SOX3 HIF1A DBP RUNX2 ETV4 PEG3 RFX6 XBP1 SMAD2 FOXN3 HOXB9 ARNT TAF3 E2F3 IRF9 FOXD3 ZBTB16 RORA NFYB STAT1 ERF RARG BHLHA15 VDR ESR2 ZNF224 ELF1 STAT5A SP2 NANOG RARA HSF2 PKNOX1 GTF2B ZKSCAN3 KLF6 YBX3 IRF2 ZNF143 IRF3 NR0B2 CIC TAL1 ARHGAP24 OTX2 USF1 FOXP1 HES1 FOXP3 PPARA TFAP4 BACH1 NR3C1 FOXO1 OVOL1 PPARG ZEB1 YBX1 RXRA BACH2 CDX2 E2F2 TBP ELF5 ESRRG MITF NFAT5 FOXM1 WT1 ID2 CLOCK SMAD1 IRF7 KLF9 E4F1 MRTFA GFI1 AHRR SOX10 FOXK1 FLI1 SF1 E2F1 STAT6 STAT2 EGR3 E2F5 GATA1 PRDM5 TBX3 TLX1 SPI1 SRF EPAS1 STAT5B HOXA2 YY1 JUN ESRRA IRF8 BHLHE41 ATOH1 SOX5 FOXO3 PAX7 BMAL1 MNX1 ZBTB14 USF2 SP4 PAX5 NR4A1 KLF4 MSX1 NAB1 TFE3 MED1 KLF17 ZNF217 NR5A2 ZNF281 TEAD1 ETS1 SP3 HOXB4 E2F4 MYC EGR1 IRF1 JDP2 NR1I2 ETV5 CREB1 NKX3-2 NFIL3 NFYC ETS2 SNAI2 SMAD5 CREB3L2 TAF1 NR1H4 MYOD1 E2F6 NRF1 KLF2 POU2F2 NFYA SP1 MEF2A ETV1 IRF4 SMAD3 SNAI1 NKX2-1 MLXIP HSF1 STAT3 MAFG PAX8 NR3C2 E2F8 SALL4 E2F7 FOXP2 PROX1 ETV3 SMAD4 CTCF STOX1 TWIST1 SOX2 PAX6 VEZF1 PBX1 RXRG TEAD4 AHR STAT4 SOX9 RARB KLF10 KLF5

Column: elife-36330-fig2-data2.xlsx-E-MTAB-2872-Gene
Genes (1278): TMEM109 FNBP1L CYP51A1 JMJD6 RBM23 CLTC TERF2 IRF2BP2 NRG4 CIRBP FARP1 DIO2 SCFD2 ZFP36L1 H3C7 TADA3 VPS26B DUSP16 HMGCS1 PHF3 CD55 ANKS6 CHRNA5 UBE4A KRCC1 XRN2 MEX3C BLVRB MISP3 ZNF704 KLHL35 LRP4 TCF25 SMCR8 MAPK4 ATP6V1B2 STAT3 NFIB PLA2G15 ZNF146 PALMD NF2 SHMT2 C1RL HRK HMGN4 SYNPO PSMD11 SIRT7 HCCS SLC25A36 FOXK1 ULBP1 NUP188 MGST1 STEAP3 RPA1 ZNF644 WNT10B TMPRSS3 DDX60L CS PDE4DIP SLC38A2 GSDMC EHF NADK NPL HPGDS CES2 NECAP1 HAUS4 NPR3 PRORP POLI SCYL1 METTL25B MELTF BABAM2 ASCC2 NECAB3 CAPN6 HSP90B1 DNAJC3 SERPINF1 PLOD3 CREG2 STX10 TRA2A SHQ1 KCNAB2 PDIA4 ERLIN1 LPIN1 P2RY2 ZNF776 G6PC3 WIPI2 SLC7A1 CSNK1E OGN PIK3R4 SIM2 NUDT3 MCM4 C4B MUC1 SLC6A9 E2F8 TENT4B TRIM26 MARVELD1 PINK1 BACH1 DDX21 IL4R PGP SERPING1 TENT5B STC2 PDP1 HUS1 MMD M6PR MYH10 PGAM1 PTPN2 EIF3G LRRC59 PCDH1 SDCCAG8 DHX38 STK17B HDLBP MYLK4 THSD1 KIFC1 ERLEC1 CRISPLD2 PLPP3 ZNF778 CDH10 SEL1L ARHGEF9 MPC1 CMBL RNF103 GART TMEM203 ATP5F1A IL6R ANTXR1 DENND5B TMEM50B KIF20B ZZEF1 TNFSF13B FNBP1 CTSF GNB4 FUT8 DLAT GRAMD1A FOLR1 MFSD1 CLIC4 ANXA8 KRT13 MDM4 RPRD1B ZNF219 DGCR2 SPAST SLC46A1 KIF21B FASN OSBPL5 FOSL1 TRIM66 ZNF217 CDV3 VPS53 TRAFD1 TTLL1 NCOA7 SALL4 ZNF768 MECOM KYNU PIGS H6PD TOM1L1 TNFAIP1 CMIP PODXL CFAP43 FLNA MCEE MED13L ASPM CDYL2 ABHD4 ARSG CARD10 WNK1 GGA2 SLC1A5 ETV4 MFN2 KCNIP3 OLFML2A SLC27A2 SGK3 OPA1 DPP3 UBE2H CDK10 CEBPB FHL2 RNPS1 PIP4K2A MCU AGO3 COMT SLC25A1 SC5D FZD4 PSMD1 IER2 SYT1 YPEL5 SOCS6 HDAC5 MYOF TRIM25 E2F1 MYO1B ABCC2 CREB3L2 SQLE USP40 SHC1 IPMK SNX12 CITED4 DKK1 PROSER2 EFEMP1 BOLA2 SRPK2 MMP19 PLEKHM2 G3BP2 SLC6A6 DOCK10 GDI2 FAM20B GYS1 TOMM22 ABCC3 ITGA3 SLC9B2 PEX26 TXNDC11 ALDH3A1 NFKBIZ MYC SESN2 PVR LIPH SCML2 GADD45B RIGI SOCS3 ARCN1 STK40 PSMD3 DHRS3 VMP1 TDG DTX4 FAT4 AJUBA NTN4 VPS4A SLC7A11 RGS4 UBTF ID3 GLE1 USP2 MAP2K6 ABCG2 DOCK4 SLC39A13 SLC38A1 PHTF2 MAP3K3 H1-0 MTCL1 EFCAB14 HSPA1B IL17RC ADGRG1 PTH1R DCP2 TRIM5 PCMTD2 EFCAB9 HEATR6 DDX24 HEG1 SFXN3 GRIN3B PRADC1 SMAGP ZNF304 SECTM1 SLC45A4 DNAJC6 DDX46 DTWD1 MTMR10 DDAH1 LPGAT1 TCF20 RREB1 RACGAP1 MYBL2 H1-2 CALCOCO2 HSPA8 FAM222B SPDEF IFIT2 STYXL1 WWTR1 MOB3B EXOC6 UBE2Q1 TNS4 ADGRG3 PDE10A IQCB1 FAM120AOS HK2 IPPK DRAM1 PTAR1 ZNF614 NSDHL ABCD3 ADIPOR1 LRRC61 IL13RA1 SCD HGH1 P2RY6 SLC2A4RG NSMF PARVA ZDHHC7 CHTF8 RP2 MAT2A TMEM33 IL24 PRKCD GTPBP2 ITGAV NHERF1 PRPSAP1 PTER ZNF45 CDC34 NPC1 PLEKHH1 RCOR2 PKM L1CAM DUSP1 FAF2 PPARGC1B CITED2 PRTG RTKN TAF15 TUBGCP4 FOXF2 CARS1 HSPA1A CEMIP2 HEY1 TLCD2 GPX8 HSD17B4 IL17RE SLC2A1 UST EVA1C TFG TSEN15 AKIP1 UBAP2 PAQR5 WIPF1 KBTBD6 INTS13 LIAS MYO9B ADCY6 RAB11FIP4 HSPH1 DAGLA HNRNPH3 KAT5 IER3 C3 SIK3 ARL2BP GTF3C5 BEX3 PGM1 SLC2A8 EHD2 RNF144B FKBP15 DDX6 NUPR1 IL15 UNC13B ATP5MF VCP ALDH3A2 TEAD1 MCCC1 TBC1D8 KIAA0825 PLEKHF2 OASL PDLIM1 H1-10 MAP7 TSPAN14 RNF41 CD22 ASS1 RPGR ELL2 BLTP3B GLIPR1 PRKAR1B SPAG5 NETO2 NIBAN2 PLPP1 KATNAL1 PMM2 PHTF1 DNMT3B STIM2 NCS1 CLSTN1 GRAMD2B ANKRD52 SSR1 MSRB2 VCL TIMM21 PPP1R15B HDDC2 ARHGDIA MUS81 GRN CEP120 TMOD1 BZW2 PROS1 TCTN3 ABCF3 CDA POLDIP2 SLFN5 CSNK2A2 PGRMC1 H3C8 LURAP1L HMGCR SREBF1 GDE1 CAVIN1 SNAPC5 CHAC2 DDIT3 MLXIP RGS2 INTS14 XAB2 RBMS2 PIGV FMNL2 MATCAP1 CNFN LBR GNA11 TMEM147 USP54 HSPG2 ATP6V1A NFX1 STRA6 RNF34 RHOBTB1 MRPS18A FAM149B1 INCENP ETHE1 CXCL10 RASSF5 HAX1 GDPD1 VPS35 CEACAM21 ARHGAP42 LARS1 STXBP5 CRTC3 FLII RHOQ TSPAN1 PGPEP1 CNKSR3 MRPS11 CBFA2T3 DAG1 HOMER3 MICB ARL6IP5 HINT2 CHORDC1 CCDC177 ZCCHC7 PAPPA MLLT1 CAV1 TJP2 CCNE2 B4GALT5 DCTN6 NUDT9 MPC2 HERC3 SINHCAF C1R DONSON IDI1 HYAL1 GRPEL2 WBP2 GPR155 YTHDC1 ARHGAP18 PLA2G6 PPIL3 MITF LGALS3BP HYCC2 BORCS5 SPRY2 CD46 MTMR4 TCP11L2 CUX1 BMP4 ASCC1 CENPH LGALS8 CFI CDCA2 SEC24A FOXRED2 PCYT2 PXMP4 GGT5 HEBP2 PRRC1 SMIM10 PGD ROBO1 AP2B1 ARL8B SST GBA2 DSC2 PSIP1 VHL ZFP36 RAB8A MAMDC2 H2AC20 OR2A7 MAPKAP1 GAS2L3 JUNB NR1D2 PCNX1 TARS1 ACBD4 CRYZ CRABP2 SUMF2 TNFAIP3 SPATS2L TSLIG3A SEC22B SLC50A1 NOG HSPA4L GPCPD1 CCNB1IP1 CEBPG NDC80 QSOX2 TCP1 STEAP4 CHEK2 OR2V2 LEP PER2 NPR1 CYB5B TMEM37 PDCD4 SFN DPH2 NSRP1 TFPI PLEC ATF5 NDRG1 DENND11 MCM10 CPLANE2 NXN EAPP GSPT1 ME1 YEATS4 IRF2BPL EIF4E3 HSP90AA1 TMEM87B KRT18 CCDC14 HSPA13 AQR SYDE1 TREX1 ABCB8 CALHM2 TAP2 C1S TCF19 CYP24A1 EXO1 STK38 SCNN1A PPP1CB GSR LMNB1 PAIP1 PDE2A GPR180 CTAGE15 UPRT MAGEF1 ALG14 ENO3 SACK1D CTDSP2 ARHGAP6 AGL SLC60A2 MR1 ABL1 PLXNA3 DEPTOR CHST11 PLCD4 SEMA6D KPNA1 NUB1 NUP160 TNFSF10 WDR47 ERRFI1 COX20 ETS1 GLG1 PRNP FRMD4B SPRTN CDKN3 KPNA2 PRPF38A YARS1 HSPA5 DDIT4 ACTN4 CYP2S1 ZNF205 CDK1 CCNL1 PUSL1 FOXM1 SLC41A2 CHMP5 PTGS2 NR4A3 RNF214 RAB35 CKAP2 SLC20A1 MMP7 LDHD VEGFA FSCN1 CYB5R1 FGFR2 DHX15 PLD2 USP46 AK2 SDF2L1 CUEDC2 DELE1 SERPINB8 PPEF1 PFKL ZMYND8 MTSS2 DNAJB1 INSIG1 ODF2L XPR1 USH1C CYP1B1 ATXN3 ARRB1 DLX3 FBXO4 C4A BMP6 TP53I11 C1QTNF1 TBX3 SH3RF3 CAMK1D RILP PHACTR2 PTPRJ OSBP2 PRSS8 C4BPB TMEM43 CDH24 CAPG FUT1 IFIT1 DAB2 WASHC1 SACK1B STING1 TRAF6 HSPB7 EFHD2 ABHD14B GLCE AHNAK MAL2 SYNJ2BP-COX16 TJP1 ACO2 DUSP3 KIF21A FIZ1 UBASH3B HSD11B2 NT5C2 ZNF41 SERPINB4 STX12 MAPRE1 EFNA3 TUBE1 ACLY PTPRS KATNA1 TERT EDN1 EPN2 FGF2 LETM1 RASL11A PBX1 TNFSF12-TNFSF13 MME ALYREF STK17A KLHL13 SLC44A2 RHEBL1 FKBP14 KDELR2 RPS6KB1 DNMBP TNPO3 WDR31 INPP5B SERINC2 ATP6V0C SEMA7A ANP32B SBF2 RAP1GAP2 ECM2 FUS CEP41 MAP3K14 ZNF654 PITPNA HYOU1 UBALD2 PDE9A RTTN LRG1 TBCD SLC25A13 PLXNB2 RXRA PXDN KLHL2 FBXO5 HCFC2 CDC42EP4 CBLN3 ITGA2 DUSP4 ARHGAP12 OGT BTBD9 PKP4 GUCD1 HPD NPAS2 LMO4 TMEM158 TGFB1 SPRED2 EIF4EBP2 SAT1 BMF SMPD4 TNFRSF12A PPP2R3A BIN1 WARS1 TLE6 NANOS1 MUTYH ZNF556 GALNT11 EYS FMR1 AHR C2CD3 TRAM2 FLVCR1 IFNGR1 ARRDC3 KRT7 SGPL1 GAA MXRA7 FASTKD1 SRR ATP1B3 NPTN HSPA1L METTL4 LSS SLC25A4 CDCA8 EPB41L1 INTS6 TSTD2 UGDH MGAT5B ZFAND5 ANKRA2 BAZ1A PRSS23 ASNS PKN1 RNF40 NELFCD CCDC6 WDFY2 SYBU TMEM97 TAF9B MYLK3 WDR1 CDC14A OTX1 TSPYL2 FRK IFT81 PDK4 PARP1 EIF4E2 PABPC4 STAG2 PAPSS2 PLD1 DBI SPTAN1 ANKRD29 TMEM39B ATP10D CBS PDHX TIMM17A KIF13A NAPEPLD CTH SFXN2 TGFBR1 SLC9A8 RNF38 DMTF1 JDP2 MSH5 IFRD1 MAN2A2 MVK GNG11 FAM43A FA2H ZCCHC2 LMNA TOR1AIP1 FBXO9 EMP3 TOMM34 PTPRM TXNIP CFAP251 COPG1 NCAPD3 TRIP6 LRATD2 PGM2L1 MYH9 PGAP2 HACD3 CACNB2 RAB14 TBC1D2 DDR2 PPP1R12A EPB41 NCOA3 MMS22L SLC4A2 GABRE PRIM1 ARSB PTPRF KCTD12 ETS2 PCGF6 FYN TMCO1 EXOSC8 CKAP2L LCE3E MBOAT1 DHCR24 SCMH1 ELOVL1 FLOT1 HOXA5 JMY ELOVL6 SRP68 POLH UBTD2 GBF1 MCF2 MAP1S RRP1B ORC1 ANKRD11 ARL4D KIF20A MCTS2 SLC3A2 RNFT2 RBMS1 HIF1A STK38L MGAT2 DHX57 SELENOI SLC35E2B CALM1 YOD1 NLN ACSL5 ATG4A SAMM50 XTBD1 TOPORS NDRG3 TRIM8 MEAK7 UNC13D EPAS1 UBL3 PLEKHA1 TTC21B LRRN2 ENPP6 TGIF1 OGDH SKIDA1 RPN1 RIC8B H2AC13 NRIP1 CYP2D7 VAV3 NPTX1 PIK3R3 POLD1 SPR LIMCH1 CLPB UGGT2 FBXO36 CTSB RHOD AMZ2 TKFC PDE12 SENP6 GANC SELENBP1 PHGDH NOSIP ZSWIM4 TFRC ISCU GFPT2 PTGES DPP7 NISCH LRRC58 THADA BBS4 CD68 MED31 IFIT3 EI24 BZW1 ATF6B CPNE3 SUCLG1 PM20D2 ADK H4C11 IGFLR1 SLC38A10 FTH1 AMOTL2 PDE3B MRPL17 MIDN POLD3 TAF6L PIM2 PTGR1 ARFGAP3 DLD PSMB9 SERPINB3 OR9Q2 PDE4B CCNA2 LGSN USP5 NSF E2F7 RAP1GAP SOX4 CERK AURKA SGMS1 INSL3 SPCS3 PHF21A TUT4 MYPN RBM8A ZNF358 AGRN ETV5 SLC39A9 PKP2 ZNF92 SYCE1 CANX ID1 ANGEL2 RAB27B TGFBI ZNF367 IL20RB TIMP1 ILK TTF2 SLC26A4 TECR SLPI PPFIBP1 SEC24D TBXA2R CP MKRN2 RIOK2 THOC7 GAS1 DENND1A MUL1 NCAPH PRPS1 ITGB1 APOL6 SPTSSA MRI1 SEL1L3 CHKA FOXP2 SPDYE5 FBLN2 PDE4D LDLR BRINP3 HSD17B1 SNX31 TIMM22 SNCG COPS4 DNMT3L SND1 SH2B3 SNAP25 KIAA1586 TTC38 AARS1 SHB PTPRH FZD10 ARRB2 CNBP PGAP6 PLLP C4BPA B3GNT4 ZFAND1 MPP3 ATP6V0A1 VPS13C ZNF449 ERLIN2 CEP290 SLC9A6 PXK ITGB4 CLOCK ESYT1 B4GALT1 ICAM1 LIG1 SLC16A6 SCAMP3 AMD1 CILK1 NDUFB9 EIF4G3 AGTPBP1 APOBEC3C RWDD2A BTG2 ANXA8L1 EPGN PABIR2 BCL6 SERPINI1 MLXIPL CLPTM1 KIF11 DOCK11 TLCD1 MAPK1 MICA TAP1 FYRD1 BET1 SLC25A44 PKDCC COX4I1 NRG2 ZIK1 ACSL4 SRI PRDM1 SRGAP3 SMAP1 BAG3 PSAT1 ARHGEF12 LMTK2 NKRF ARHGAP17 CLPTM1L GDF15 MBNL2 SMAD2 KGD4 MTUS1 TMEM121 MYBL1 IFITM2 POP1 STK24 DCT RAB31 MEX3A S100PBP TPMT HS2ST1 VAPA ADARB1 BPNT2 TMEM35B TANGO6 GATAD1 NCLN NUP210 TIPARP SNTB2 SLC25A39 LRRC8D KIF22 TBC1D5 DPH5 IFI16 SEMA4B PRSS54 PTTG1IP AGFG1 CTSZ CLDN3 SCARA3 CTSD OSMR

Column: elife-36330-fig2-data2.xlsx-Fatty_Acid_TF_Enrichment-Transcription_Factors
Genes (111): TCF3 SOX2 FOXO3 GRHL2 SOX1 FOXO1 NR3C1 OVOL2 RXRA EGR1 PAX5 BMAL1 FOXD3 SMAD4 TEAD1 IRF4 SP1 SMAD3 VDR HOXD13 HIF1A NFYA STAT6 PEG3 PRDM14 IRX3 NRF1 NFYB JUN HMGB2 JDP2 CLOCK HOXC8 RFX6 YBX1 PAX6 FOXJ3 NONO NR4A1 PRRX2 MEF2D CTCF POU2F2 TEAD4 E2F3 MEF2A SRF RUNX2 STAT1 HES6 ESRRB ESRRA TBP NR4A2 XBP1 SP7 TAF1 PPARG FOXE1 HSF1 ZIC3 IRF3 PURB USF2 USF1 SOX4 RORA SPI1 HOXB4 HSF4 IRF7 ELF3 PPARA NANOG IRF1 ZBTB16 RARB FLI1 NR2F6 STAT3 NKX2-1 CREB1 STAT5A NFAT5 ATOH1 HOXD10 TCF20 IRF8 NR3C2 YY1 IRF2 GATA1 ETS1 MYC GTF2B RARA KLF4 MLX SP3 DLX5 SOX9 E2F6 E2F7 POU4F2 ESRRG TWIST1 EBF2 E2F1 DMTF1 AHR NR1H4

Column: elife-36330-fig2-data1.xlsx-siRNA_Screen_-_TFs-TABLE_S2
Caption: transcription factors that influenced cellular cholesterol levels in the cell (Figure 2—figure supplement 1B; **Figure 2—source data 1**)  Effect of silencing transcription factors on cellular cholesterol amounts
Genes (638): NME1 KLF3 ETV1 GATA3 TRPS1 ETV2 EBF2 KDM2B NFX1 RXRA POU2F2 NFYC JMJD1C MAZ PAX4 HNRNPK MYF5 TCF12 NDN ACTB KAT2B SUV39H1 GLIS1 RFX7 IRF1 SOX4 FEZF2 ZNF536 KDM3B NFKB2 ZNF593 TBX20 CEBPG RFX3 STOX1 MYBL2 SP5 LMX1A PHOX2B ALX1 POU1F1 CEBPD BCL11B NFIB LIF ELF4 SNAI3 TBX19 SPIC E2F8 PDX1 CREB3L3 ETV5 HEYL SIRT1 BAZ2A FERD3L MYOCD YY1 PITX3 NRL MZF1 HOXB3 DDN YAP1 TBX2 ACTN4 SIX2 AGO1 TBR1 E2F3 CREM DLX1 HHEX PGR NKRF SMARCE1 FOXJ2 CHD4 ETS1 SMAD4 DDIT3 PITX1 NR2F1 SOX11 ZBTB16 SATB2 FUBP3 ZNF239 SKIL PITX2 SIX5 PLAGL1 ATF2 BMAL1 PCGF6 GTF3C1 GMEB2 IRF3 FOXD3 NFIC RORB ARID3A KLF5 KLF7 FOXN4 TFE3 DBP ZNF639 YY2 GSX1 RUNX3 IRF7 MAFB BCOR CIART KCNIP3 EGR1 MESP1 HNF1A SOX6 DMRT1 THRAP3 TP73 ENO1 GABPA MEIS1 ERG TBX3 E2F7 NFAT5 HMGB2 KLF8 POU2F1 AIRE HOXA7 ZIC3 NKX6-1 CUX2 SIX4 NACC2 REST ZGPAT RUVBL2 KLF17 BCL11A NEUROG3 YBX1 PLAG1 FOXF2 HOXD4 SP3 HOXB1 TFEC NPAS4 ATF3 RAX POU5F1 ZNF350 CDK9 MEF2A RARG MYBL1 MAFK MYOG HLF SUZ12 RFX6 H2AZ1 SMARCA4 XRN2 TFAP4 SOX8 PER2 MSC DLX2 EN1 ELK4 CC2D1B ZNF431 SUV39H2 HIVEP1 UBTF BATF ZNF148 MYF6 GATAD2B NR4A2 MBD2 ID1 HR RAX2 SPI1 FOXL2 HAND2 KLF12 HESX1 NFATC2 RELA KLF10 ELK1 MYB BHLHA15 HLTF ZBED1 THAP11 TNRC18 ZNF219 RXRB SREBF2 RARB SOX3 RFX2 SMAD5 CRY1 AEBP1 ZNF217 ESRRA NKX2-1 FOSB PER1 MED12 NR1H4 AEBP2 ATF6 H3-3A SMAD6 ELF1 HOXD9 CHD2 RELB BCL6B TCF20 POU3F4 CEBPB NR1I3 RORA NFYA ZNF277 HES6 CREBBP TFAP2C TMSB4X TFAM TFAP2A OTX2 FLI1 ATF5 CUX1 NR1I2 HDAC2 CREB3L4 MYOD1 NKX3-2 NR1H2 NR2E3 PTF1A NEUROD1 BHLHE41 PAXBP1 SMARCC2 SALL2 NKX2-5 ZNF750 ZBTB4 SNAI1 PAX5 ETV6 FOXC1 HOXA10 JUNB ZMYND8 VAX2 INSM1 SOX21 HOXA2 NFATC1 BARHL2 REL HES2 FOXK2 DPF2 PROP1 POU4F1 GBX2 KLF6 GLI1 NR6A1 MYC LEF1 NFIA NFATC3 NONO KDM6A ZNF589 SIN3A TXK ZKSCAN3 GLI2 TCF4 SRF MACC1 TFAP2B ISL1 MXD3 SIX3 TOX2 SFPQ SOX9 MIXL1 NEUROD2 SSBP2 ONECUT3 ARHGAP35 GCM1 MEOX2 PAX1 PRDM14 ESRRB PHOX2A BCL6 ZNF281 GMEB1 IER2 NR2F6 RFX1 RBBP4 POU2AF1 STAT5B SLC2A4RG ASCL3 FOXS1 FOXK1 MLXIPL MACROH2A1 TFDP2 NR2C1 SOX2 TBXT NKX2-8 ESX1 KDM3A HOXD10 DMBX1 TP53 JUND BORCS8-MEF2B CEBPE BARX2 ELK3 POU3F2 USP3 ARX MEIS2 POU4F2 POU2F3 EED GATA6 ZMYND11 NFKB1 KLF1 TCF7L2 ZBTB7B NEUROD6 TFAP2D NOBOX NFE2 IFI16 THRA MEF2C FOXP2 CDX4 FOXA2 OTX1 AR LYL1 NRIP1 NR1D1 TBX18 STAT3 PHF12 RPS3 NFIL3 GRHL1 CREB3 JDP2 PRDM2 SETX RFX4 RXRG AKNA HSF2 MLX PBX1 BAHCC1 HES3 RBPJ ZIC1 GSC ASCL1 MUC1 HAND1 JARID2 BACH2 MAX LMO2 MYPOP VAX1 CDX1 PIH1D1 ARNT2 PATZ1 ATF4 GTF3C5 MESP2 ZNF658 FOXF1 SOX10 SSBP3 EAF2 HOXD3 PSPC1 SIX1 HOXC10 KLF16 CTNNB1 TAL2 HNF4G GATA2 SPIB NHLH2 ZNF395 PBX3 E2F4 ETS2 ETV4 ZFHX3 LMO4 HOXB5 ESR2 STAT1 FOXQ1 MSX2 DLX4 ETV7 ASCL4 FOXD1 FEZF1 HOXB7 HOXC11 SOX12 PHF20 PKNOX2 CRY2 NCOA2 NR3C1 FOS ZNF746 POU4F3 MTF1 IKZF3 FOXI1 STAT6 ZNF143 CXXC1 NSD1 FOXJ1 TAF1B RRN3 BARHL1 SOHLH1 IKZF5 KDM5A PHF21B TAL1 EHF MED1 GATA1 RFX5 SMARCB1 ESR1 MNT HNF1B MTA1 SMAD3 BATF3 PHF21A DDRGK1 JUN CTCFL RREB1 IRF8 E4F1 ZBTB7A RUNX2 ATOH1 FIGLA WBP2 DLX5 MSGN1 LDB1 ZNF704 MEF2D PPARA SMAD2 NFXL1 KMT2A SOX18 TBX15 HSF1 HDAC1 ZBED4 TBP BARX1 BTBD8 NKX3-1 NFATC4 FOSL1 MAFA HNF4A IRF4 PRDM1 MEOX1 ALX4 TLX1 SMAD1 POLRMT CARF CEBPA SP1 SMARCD2 GATA4 GATA5 BACH1 MBD3 GCFC2 LITAF CREBRF PRKN EZH2 HINFP DMRT2 PAX6 RUNX1 NR5A2 PRMT5 ZBTB7C MXD1 GLI3 PAX2 FOSL2 ZFPM1 SALL1 ZSCAN21 NRF1 MITF TCF3 CNBP TEF CLOCK MTA2 EP300 CDX2 MACROH2A2 CTCF RBPJL HOXA5 KLHL6 CHD7 ARID3C NR1D2 HOXD13 TAF1 TFAP2E DUX1 CC2D1A NR5A1 NFE2L3 HELT SMARCC1 HOXD8 MSX1 CREB1 CRX NFE2L1 ELF5 HMGA1 SREBF1 ZNF335 ATF1 KLF4 SSBP4 GLIS2 TBX5 ONECUT2 CREB3L2 ETV3 ESRRG PURB PROX1 SP2 IRF2 GZF1 PAX9 BAHD1 NHLH1 RARA ARID5B EOMES NFE2L2 EGR2 TGIF1 ASCL2 NLRC5 ZBTB17 PRDM5 SOX13 OVOL1 HMX1 LHX3 PAX8 LMX1B NR4A3 SATB1 KLF13 PPARG YBX3 NR2C2 ZC3H8 SMYD3 UHRF1 ELF3 LHX2 ACTL6A TAF1C EBF3 XBP1 ARID3B
